Gene lists read by software from the paper's tables and supplementary files (Rummagene). Names were converted to human gene symbols, whatever the organism studied; row order is not kept.

Genes (6): C2 C3 C4A C5 C6 C7
Column: 12917_2017_Article_1258.nxml--Cervical_Spinal_cord_segment
Caption: The summary statistics are illustrated in |Table **3**  Summary statistics for dogs with a syrinx extending to the SDH% SDH SMC1C2C3C4C5C6C7C8

Paper: PMC5691609
